Gene lists read by software from the paper's tables and supplementary files (Rummagene). Names were converted to human gene symbols, whatever the organism studied; row order is not kept.

Genes (8): TNIP1, STAT4, PDGFRA, HAS2, ITGAM, IRF5, APOL1, TNFSF4
Column: v1.xml-Table_1-Genes_associated_with_SLE_and_LN

Paper: PMC5373939
